Paper: PMC8359078
Gene lists read by software from the paper's tables and supplementary files (Rummagene). Names were converted to human gene symbols, whatever the organism studied; row order is not kept.

Column: 13287_2021_2519_MOESM1_ESM.docx-0-Gene
Caption: obtained as described previously [25] and cultured in DMEM medium (Hyclone, USA) supplemented with **1**  Additional file 1. Supplementary Materials
Genes (7): HGF, FLT1, PECAM1, VWF, KDR, GDF11, VEGFA
